Paper: PMC9184820
Source: Rummagene, which extracts columns of genes from supplementary tables. Genes are given as human symbols even where the study used another organism, and not in the table's order.

Column: fcell-10-892229.nxml--Gene
Caption: a housekeeping gene control. The primers sequences used in this study are listed in **Table 1**  Primers sequences for RT-PCRALPCOL1A1DMP1SOSTFGF23OPGRANKL
Genes (6): SOST, DMP1, FGF23, TNFRSF11B, COL1A1, TNFSF11
